Paper: PMC4454432
Gene lists read by software from the paper's tables and supplementary files (Rummagene). Names were converted to human gene symbols, whatever the organism studied; row order is not kept.

Column: pone.0128617.s006.xlsx-Sheet1-Unnamed_2
Caption: **S2 Table**  MiRNA-related SNPs previously reported to be associated with cancer susceptibility.(XLSX)  Click here for additional data file
Genes (47): AFF1, AGO1, AGO2, ATF1, ATG4A, BCL2, BMPR1B, BRCA1, CAV1, CD86, COL18A1, DDX20, DICER1, DROSHA, E2F2, ESR1, FMR1, GEMIN4, IL1A, INS, INSR, IQGAP1, ITGB4, KMT5A, KRAS, KRT81, LIN28A, LIN28B, MATR3, MT-CO2, MYCL, PARP1, PRKRA, RAN, RYR3, SMAD4, SMC1B, SUFU, TARBP2, TGFB1, TGFBR1, TNFAIP2, TNRC6B, TOGARAM1, UGT2A3, XPO5, XRCC1

Column: pone.0128617.s007.xlsx-A-Unnamed_2
Caption: **S3 Table**  MiRNA-related SNPs selected for analysis.(XLSX)  Click here for additional data file
Genes (19): AGO1, AGO2, AGO3, AGO4, DDX20, DGCR8, DICER1, DROSHA, FMR1, GEMIN4, LIN28A, LIN28B, PRKRA, RAN, SMAD4, TARBP2, TNRC6A, TNRC6B, XPO5

Column: pone.0128617.s007.xlsx-C-Unnamed_2
Caption: **S3 Table**  MiRNA-related SNPs selected for analysis.(XLSX)  Click here for additional data file
Genes (149): ACBD3, ADAMTS1, AFF1, AMOT, APOH, ASB6, ASPN, ATF1, ATG4A, BCL2, BMPR1B, BRCA1, CABLES2, CAPN5, CAST, CAV1, CCDC14, CCDC33, CCSER2, CDCA2, CGA, COL18A1, COL9A3, CPLX4, CRYBG2, CSE1L, CYP2C9, DCDC2, DET1, DHODH, E2F2, EIPR1, ENAM, ESR1, EXPH5, GABRE, GARIN2, GDE1, GPM6A, GPR78, GRINA, HCLS1, HEPACAM, HLA-DPB1, IAPP, IKZF3, IL15, IL22RA2, IL2RA, IL33, IL6ST, INSR, IQGAP1, ITGB4, KANK4, KRAS, KRT81, KSR2, LAD1, LAMC3, LARP4, LBH, LSM8, MAP6D1, MASP1, MBNL2, MLF2, MMD, MORN4, MRPL43, MS4A6E, MSR1, MT-CO2, MTMR10, MUL1, MYCL, NECAB2, NECAP1, NIPSNAP2, NLRP3, NMT1, NRBF2, NRSN1, PARP1, PCDHB2, PIK3AP1, PLEKHG7, PRKAR1A, PROK2, PRR16, PRRC1, PRRT2, RARRES1, RDH8, RFX5, RHOQ, RNF113B, RYR3, SAP18, SCN3B, SCUBE2, SELENOS, SERINC2, SERPINA5, SF3A3, SLC10A7, SLC12A1, SLC16A1, SLC18A2, SLC71A1, SLC9C2, SMC1B, SPHKAP, ST8SIA4, STK17A, STXBP6, SUFU, SUMF1, SUSD1, TAC1, TAF1C, TAP1, TBC1D1, TBC1D20, TGFB1, TGFB1I1, TGFBR1, THAP3, TNFAIP2, TOGARAM1, TRIM10, TSPAN13, TTK, UBE2U, UGT2A3, UNC5B, VWA5A, WDFY4, XRCC1, ZCCHC4, ZDHHC21, ZFYVE19, ZIC4, ZNF112, ZNF17, ZNF181, ZNF257, ZNF37A, ZNF396
